Paper: PMC3774689
Gene lists read by software from the paper's tables and supplementary files (Rummagene). Names were converted to human gene symbols, whatever the organism studied; row order is not kept.

Column: pone.0073591.pdf-0-Gene
Genes (6): CYP2E1, IL6, MMP13, MMP2, TIMP1, TNF
